Paper: PMC12403257
Source: Rummagene, which extracts columns of genes from supplementary tables. Genes are given as human symbols even where the study used another organism, and not in the table's order.

Column: 40360_2025_978_MOESM2_ESM.xlsx-Table_S2-Table_S2_The_69_anti-sarcopenia_targets
Genes (69): ACVRL1 ADRA2B ADRB3 ALOX15 ALOX5 BACE1 CA9 CACNA1B CCNE1 CDC25B CDK5 CFTR CSNK2B CYP17A1 DRD1 DRD3 EPHA4 ESRRA F2 FABP1 FABP3 FCGRT FDFT1 FOLH1 FPR1 FYN GHSR HPSE HRH3 HSD17B2 HSD17B3 HTR2C ITK KCNA5 KEAP1 KIF11 KLK1 LDHA MC4R NOS2 NTSR2 PLA2G1B PRKACA PRKCA PRKCH PROC PSMB9 PTGER2 PTPN6 RPS6KA1 RPS6KA6 S1PR2 S1PR5 SERPINA6 SHBG SLC1A2 SLC6A5 SLC6A9 SRC TACR2 TAOK1 TDO2 TDP1 TERT TLR8 TOP2A TSHR TTR XDH

Column: 40360_2025_978_MOESM2_ESM.xlsx-Table_S3-Table_S3_The_results_of_machine_learning
Genes (8): CFTR FYN LDHA PRKACA PRKCA SLC1A2 SRC TTR
